Paper: PMC10940018 (part 8 of 8)
Gene lists read by software from the paper's tables and supplementary files (Rummagene). Names were converted to human gene symbols, whatever the organism studied; row order is not kept.

Column: mmc2.xlsx-Table_S5-Unnamed_63
Genes (158): ABCG2 ABI3BP ADORA3 ADRB1 ANO6 ANXA3 AOAH APOBEC3F ARHGAP42 ASPH ASPHD2 BBOX1 BLNK BMP5 C3AR1 C3orf80 C4B C4B_2 C8G CA10 CACNB1 CALN1 CBR3 CCDC159 CD109 CD180 CD302 CD37 CD72 CDH13 CHI3L2 CHRM3 CLDN3 CLHC1 CLUL1 COL1A1 COPZ2 CORO1A CPT1C CRB2 CRHBP CTSC CXCL10 CXCL12 CXCL16 CYBB CYBRD1 DDX60 DOCK8 DPEP1 EEIG2 EFEMP1 EMX2 ERAP1 EXTL2 EYS F13A1 FANCB FBXL8 FCGR3B FGL2 FRAS1 FRMPD2 FRMPD4 FXYD1 GABRA3 GABRA5 GABRB2 GBP4 GDF2 GMPR GPR12 GPR34 GSTM2 H1-2 H2AC16 H2AP H3C11 HERC6 HES6 HLA-DMB HLA-DRA HOMER1 HOXB1 HTR1A IFI44 IFI44L IFIT3 IGSF6 IL10RA IL13RA2 IL18 IL32 ISL2 ITGB4 KCNJ16 KLK7 KLRC1 LINGO2 LPAR6 LRRC8A LY75-CD302 MCOLN2 MESP1 MICU3 MILR1 MMP3 MS4A4A MUC15 MX1 NEU4 NPAS4 NPNT NPY2R NRSN1 OMD PCSK1 PDGFRB PDYN PHOX2A PLA1A PLAAT4 PLAC8 PLCE1 POSTN PRAG1 PRG4 PTGR2 PTGS2 PTPRR RGR ROBO2 RRP15 RSAD2 RYR1 RYR3 SELENBP1 SFTPA1 SLC2A13 SLC47A1 SORCS3 SPAG11A SPAG11B SPTLC3 STEAP2 STON2 TAFA4 TCN2 TENM2 TLR7 TMEM106A TMPRSS11D TRANK1 TRMT44 TUBB8B TUSC1 WLS XAF1

Column: mmc2.xlsx-Table_S5-Unnamed_66
Genes (584): A1CF ABHD12B ABITRAM ABTB3 ACADL ACBD5 ACE2 ACVRL1 ADGRF4 ADIRF AGR3 AGXT2 AIDA AIF1L AIG1 ALB ALDH1B1 ALDH1L1 ALG10B AMER2 ANGPTL3 ANKRD22 ANKRD23 ANKRD33 ANKRD40 ANLN ANXA2 ANXA2R ANXA9 ARC ARHGAP11A ARHGAP23 ARHGAP27 ARL9 ASCL2 ASCL5 ASMT ATG101 ATOH8 ATP6V0A4 ATP6V1G3 BAIAP2L2 BANP BEST3 BLACAT1 BLNK BLOC1S4 BRMS1L BTN3A3 C10orf88 C19orf25 C1QA C1QC C1orf116 C20orf96 C4orf17 C4orf54 C6 C6orf163 CALML5 CAMSAP3 CARD9 CARNS1 CCDC152 CCDC182 CCDC61 CCDC88C CCER1 CCL28 CCL3L1 CCL3L3 CCNE2 CCR1 CD226 CD27 CD53 CD7 CDCA5 CDCA7 CDIN1 CECR2 CENPE CENPH CENPU CEP78 CEP97 CERCAM CES1 CFAP221 CFAP300 CFAP90 CFL2 CGNL1 CHAF1B CHCHD10 CHI3L1 CHI3L2 CHRNA6 CIMAP1B CLDN11 CLEC4E CLTRN CMC1 CMTM7 CMTR2 CNDP1 CNTN4 COLEC12 COMMD6 COPS9 COX14 COX7A1 CPLX1 CR1L CRB2 CST5 CST7 CST9 CXCL9 CYP2F1 CYP4Z1 CYSTM1 CYYR1 DCANP1 DEFA3 DEFB127 DENND11 DEPDC1 DIRAS1 DLK1 DMRTC2 DNAJC16 DOLK DPM2 DPPA4 DRD3 DUOXA1 DUSP23 DYNC1LI2 DYNLRB2 DZIP1L E2F5 ECRG4 EDIL3 EDN1 EFCAB10 ELFN1 ELMOD3 ELOB EMP2 EN2 ENPEP ENPP2 ENPP7 EPHX2 EPPIN ERMN ESRRB ETFRF1 ETNPPL ETS1 EVI5L F2RL2 FABP1 FAM107B FAM124A FAM181B FAM187A FAM194C FAM209B FAM222A FAM24A FAM47E-STBD1 FAM78A FANCD2OS FANCM FAU FBLIM1 FBXO27 FBXO44 FCGBP FCRL2 FCRLB FOXO4 FRRS1 FUNDC2 FXYD1 FZD8 GALNTL5 GAS2L3 GBP1 GBP3 GBP5 GCG GFI1B GJC2 GLDN GLTP GNA13 GPAT2 GPC6 GPHA2 GPR146 GPR15LG GPR61 GPR68 H2AC25 H2AC8 H2BC13 HAPLN1 HAUS8 HBA1 HBA2 HBB HBD HBE1 HBG2 HEMGN HEPACAM2 HEPN1 HHATL HINT3 HJV HLA-A HLA-B HLA-C HLA-DMA HLA-DRA HLA-E HLA-F HLA-G HNF4G HORMAD2 HOXD10 HPD IFI27 IFI44L IFIT1 IFIT2 IFIT3 IFITM1 IFNA17 IL20 IL32 IMPA2 INHA INMT INSYN2A INSYN2B ISG15 ISM2 JADE3 JMJD6 KAT14 KATNB1 KCNC3 KCNC4 KCNK17 KCP KHDC3L KIAA1210 KIF23 KLB KLHL13 KLHL8 KLK4 KRT25 KRTAP17-1 KRTAP4-12 KRTAP9-3 LACTB LAMP3 LAMTOR1 LAP3 LCA5 LEMD1 LENG1 LGALS14 LGALS3 LGR6 LOXHD1 LOXL3 LRFN1 LRG1 LRMDA LRRC39 LRRC55 LRRC75A LTV1 LYPLA1 LYSMD1 MAP10 MAP3K12 MAP3K7CL MAPK15 MATN3 MCEMP1 MEFV MFSD8 MGAT4C MICAL2 MID1IP1 MINDY4B MISFA MKX MMEL1 MMP17 MORN2 MRC1 MRPL52 MS4A14 MTIF3 MTRF1L MUC12 MUCL3 MX1 NAA20 NAA30 NAA38 NABP1 NAT16 NDUFAF8 NDUFB10 NDUFB9 NEU2 NFIC NFIX NICOL1 NKX1-1 NLRC4 NLRC5 NMUR2 NPAS4 NPL NRL NTNG1 NUDCD2 NUP62CL NXPE3 ODAPH OGFRL1 OGN OPALIN OR5V1 OTX2 OVCH1 OXNAD1 P2RY10 P3R3URF PACC1 PAQR8 PARP14 PARP9 PATE2 PATL2 PCBP2 PCDHB8 PCP4L1 PDE7B PEBP4 PET100 PET117 PHACTR3 PHGR1 PIERCE2 PIGH PIK3C2G PIWIL4 PKD1L2 PKHD1 PLAAT3 PLAAT4 PLBD1 PLCD4 PLEKHF2 PLEKHH1 PM20D1 PMP2 PON1 PPDPF PPM1E PPM1N PPP1R14A PPP1R1C PPP3R2 PRDM11 PRELID2 PRIMPOL PROSER3 PROX1 PRR18 PRSS37 PSAT1 PSMB10 PSMB9 PSMG4 PTGR2 PTPRT PYCARD QRICH2 R3HCC1L RAB3IP RASAL3 RBL1 RBM3 RBP2 RBP7 REC114 REG1A RHOU RIGI RILP RNF141 RNF227 ROMO1 RPL23 RPL36 RPS13 RPS27L RPS3A RRAS2 RSPH1 RSPO2 RTL9 RTN4IP1 S100A1 S100A8 SAMD13 SAP30BP SCARB2 SCARF1 SCGB2B2 SCN7A SCRG1 SCRN2 SCRN3 SELENOK SEMA7A SERF2 SERPINF1 SF3B6 SFRP2 SFTA2 SGO2 SHMT1 SKA2 SLC16A9 SLC22A31 SLC25A2 SLC26A2 SLC30A6 SLC35F6 SLC38A2 SLC47A1 SLC51B SLC5A1 SLC5A12 SLC7A13 SLC9D1 SLITRK4 SLITRK6 SLN SLX4 SMIM1 SMIM30 SMIM5 SMTNL1 SMYD1 SNRNP48 SOX17 SOX5 SOX8 SP8 SPATA16 SPATA22 SPATA31D1 SPATA31G1 SPEF2 SPOCK3 SPPL2C SPX SSBP1 STARD8 STAT1 STAT2 STBD1 STC2 SWSAP1 SWT1 SYCE1 TAP1 TAS2R30 TAS2R8 TCN1 TEX13A TEX36 TEX47 TF TGIF2LY TGM6 TIGD3 TIGD7 TIMM22 TIPE2 TLCD1 TM6SF2 TMC6 TMEM125 TMEM14B TMEM154 TMEM167A TMEM216 TMEM229B TMEM273 TMEM41A TMEM45B TMEM71 TMEM98 TNFRSF19 TP53INP2 TRAM1L1 TRAPPC2L TRARG1 TRIM50 TRIM6 TRIR TRMT10A TRUB1 TSPAN10 TTC32 TTLL9 TTR TTYH2 TYMS UBE2T UBE2U UBLCP1 UGT3A1 ULK4 UNC5CL USHBP1 USP28 USP37 USP54 VIL1 VWA5A WARS1 WASHC1 WDHD1 WDR93 WFIKKN2 WSCD2 XAGE1A XAGE1B XCL2 XKRX ZBED3 ZBTB42 ZBTB44 ZBTB7B ZC3H12B ZC3HC1 ZDHHC20 ZFAT ZFP57 ZFP69B ZIK1 ZNF227 ZNF283 ZNF285 ZNF296 ZNF404 ZNF461 ZNF503 ZNF528 ZNF550 ZNF555 ZNF557 ZNF655 ZNF664 ZNF683 ZNF707 ZNF765 ZNF830

Column: mmc2.xlsx-Table_S7-Table_S7_The_list_of_340_genes_shared_by_EC-HIP-FP_brain_regions_with_significant_changes_in_transcript_expression_fold_change_2_or_-2
Genes (300): AACS ABCB5 ABCC10 ABHD2 ADARB1 ADCY2 AGAP6 AGTRAP AHCTF1 AKAP19 AMIGO1 ANKRD42 ANO10 AP5B1 APC2 APLNR ARX ASCL1 ATAD3A ATL2 ATP5F1B ATP5F1C ATP5PD ATP6V1B2 ATP6V1G2 AVIL BBS12 BCL10 BCL9L BEX4 BIRC3 BNIP3 BZW1 C1orf116 C2orf72 C6orf52 CALML4 CAVIN4 CBL CC2D1B CCDC163 CCDC8 CCR5 CD200 CDK13 CEP95 CFAP91 CHCHD2 CHMP4A CIMIP6 CLCN7 CLEC7A COL11A1 COX6C COXFA4 CR1L CST5 CUEDC1 CXCL14 CYCS CYGB CYP3A4 CYRIA DDX27 DDX43 DEFB127 DENND4B DESI2 DHRS4L2 DNMT1 DSG2 DUSP14 EMD EP300 EPC1 EYA3 FAHD2A FAM20B FBRSL1 FBXO41 FCN2 FITM2 FMN2 FREY1 GAPDHS GJD2 GKN2 GMCL2 GNB5 GNG4 GNS GPR176 GSDMB H1-0 HEXD HIPK3 HNRNPA3 HOXA4 HRG HSBP1L1 HSPA14 HTR2A HTR2C IAH1 IBA57 IFFO2 IMPDH1 INPP4A ISM2 ISY1-RAB43 ITPRIP ITPRIPL2 JMY KAT6B KCNG1 KCNJ9 KCNQ2 KCTD7 KIFAP3 KLC1 KLF10 KLHL8 KLHL9 KPNA5 KRTAP4-12 LDHA LMBR1L LNX1 LRCH4 LRSAM1 LY6H LYZ MAFB MAGED1 MAN1C1 MAP9 MAST4 MATR3 MDH1 MED13 MEIS2 METTL22 MFAP5 MIF MORN4 MOSMO MTF2 MYEOV MYL12B NDN NDUFV2 NEURL1 NFKBIA NGRN NIPAL1 NMRAL1 NMT1 NOP53 NOTCH2 NPAS4 NR2E1 NUP188 P4HTM PDE5A PDPK1 PDXK PDXP PDZD9 PER2 PI15 PIM2 PITPNB PITPNM3 PLAGL1 PLCD3 PLD6 PNLIPRP2 POLR3GL PPARA PRDX3 PRELID3A PROM2 PRR29 PSMD14 PUM3 PVRIG PYGO2 R3HDM1 RAB1A RAB30 RAB31 RAB43 RAB5B RAD54L2 RASSF8 RBBP6 RBFOX2 RBL1 RBL2 RBM33 RBM6 REV1 RHNO1 RNF31 ROCK1 RPAIN RPS29 RPS8 RSPH14 RXRA S100A7A SCG2 SCN3B SCN5A SEC61G SHC2 SIK2 SIRT4 SLC16A6 SLC22A5 SLC26A4 SLC2A8 SLC35D4 SLC41A1 SLC52A3 SLC5A8 SLC7A6 SMPDL3A SNX10 SOD1 SOX9 SPNS2 SPTB SRP9 SRPK1 SRRM2 SSU72 SSX4 SSX4B STAG2 STK38 STMN2 STRN3 SUGP1 SYCP3 SYNRG SYTL2 TCEAL4 TEX48 TIMP1 TMEFF2 TMEM74B TMIGD2 TMLHE TMUB2 TNP2 TOB1 TOMM20 TOR3A TPD52L1 TPI1 TRIM42 TRIM52 TTF1 TTI1 TUBA3D TUBB1 TUBB3 TWNK TWSG1 TYSND1 UBE2H UGCG UGP2 UHRF1 UNKL UQCR10 UQCRFS1 USP11 VCAM1 VGLL4 VPS35 VPS8 WDR48 WDR74 YBEY YWHAH YWHAZ ZBED6 ZBTB42 ZC3H12B ZDHHC8 ZIC2 ZMAT3 ZNF395 ZNF398 ZNF600 ZNF791 ZNF827 ZRANB1
